Paper: PMC10849764
Gene lists read by software from the paper's tables and supplementary files (Rummagene). Names were converted to human gene symbols, whatever the organism studied; row order is not kept.

Column: jci-134-173034-s104.xlsx-DCs_GOBP_Down-Genes
Genes (6): NAPSA, MRPL52, MDH2, FFAR2, CFP, SPP1

Column: jci-134-173034-s104.xlsx-NKs_GOBP_Up-Genes
Genes (5): DNAJA1, RPS27, TPT1, RPS13, RPS14

Column: jci-134-173034-s104.xlsx-SMC_GOBP_Down-Genes
Genes (9): GXYLT2, CPE, THRA, FGL2, CD200, ELN, GUCY1A1, TNNT2, BCAM

Column: jci-134-173034-s104.xlsx-ECs_GOBP_Down-Genes
Genes (11): MPP7, CTTN, CEBPG, PPFIBP1, ENSA, SSNA1, EIF2S2, TSN, EXOSC9, NPDC1, HNRNPDL
